Paper: PMC5649651
Gene lists read by software from the paper's tables and supplementary files (Rummagene). Names were converted to human gene symbols, whatever the organism studied; row order is not kept.

Column: ol-14-04-4563.nxml--A_Upregulated_mRNAs
Caption: change| >1.5. The top 10 upregulated and downregulated DEmRNAs in STAD are included in **Table III**  The top 10 upregulated and downregulated differentially expressed mRNAs in stomach adenocarcinomaGene symbolFLGRBP2AQP10MEP1BSYNPO2LMALALOX12ENPP3TGM3ENDOUB, Downregulated mRNAsCST1COL10A1ALPPCOL11A1IBSPHOXC10BAATCST4PRAMEIGF2BP1
Genes (20): ALOX12, ALPP, AQP10, BAAT, COL10A1, COL11A1, CST1, CST4, ENDOU, ENPP3, FLG, HOXC10, IBSP, IGF2BP1, MAL, MEP1B, PRAME, RBP2, SYNPO2L, TGM3
